Paper: PMC13732389
Source: Rummagene, which extracts columns of genes from supplementary tables. Genes are given as human symbols even where the study used another organism, and not in the table's order.

Column: v1.xml-Table_1-Markers
Genes (16): CD24, KRT19, NANOG, POU5F1, GPC3, SALL4, KLF4, CD47, THY1, LGR5, ALCAM, CD44, SOX2, ANPEP, MYC, PROM1
